Gene lists read by software from the paper's tables and supplementary files (Rummagene). Names were converted to human gene symbols, whatever the organism studied; row order is not kept.

Genes (14): IGF1, IGF2, IGFBP1, IGFBP2, IGFBP3, RPS15, SLC2A1, SLC2A3, SLC38A1, SLC38A2, SLC38A4, SLC7A1, SLC7A5, SLC7A8
Column: v1.xml-Table_2-cDNA

Paper: PMC5953842
